Paper: PMC5896562 (part 25 of 67)
Gene lists read by software from the paper's tables and supplementary files (Rummagene). Names were converted to human gene symbols, whatever the organism studied; row order is not kept.

Column: NIHMS882515-supplement-Supp_Table_4.xlsx-GSEA_Genesets_Analyzed-ATP6AP1
Caption: to annotate differentially enriched biological pathways (Fig. 2b, c, Extended Data Fig. 4, and **Supplementary Table 4a–f**)
Genes (1392): AAAS, AADAT, AAK1, ABCB7, ABCD3, ABCF1, ABHD2, ABHD6, ABL1, ACAA2, ACADS, ACADVL, ACIN1, ACLY, ACP1, ACTG1, ACTN1, ACVR1, ACVR1B, ADAM9, ADGRB2, ADM, ADORA2B, AEBP1, AFF1, AGAP1, AGRN, AHNAK, AHR, AIFM1, AK2, AKAP10, AKAP8L, AKT1, ALAD, ALAS1, ALDH2, ALDH4A1, ALDH5A1, ALDH7A1, ANKRD28, ANKZF1, ANXA1, ANXA4, AP1B1, APBA1, APBB1, APOBEC3B, APOL2, APP, APRT, AR, ARF3, ARF4, ARF5, ARFGEF1, ARFGEF2, ARHGAP5, ARHGEF10, ARHGEF26, ARPC4, ARPP19, ARRB1, ARRDC4, ARSG, ARSL, ASAP1, ASB13, ASF1A, ASF1B, ASIC4, ASNS, ASRGL1, ASXL1, ASXL2, ATAD2, ATF3, ATF7IP, ATG3, ATM, ATP11A, ATP1B1, ATP2A2, ATP5F1C, ATP5F1D, ATP5ME, ATP5PO, ATP6V0C, ATRN, ATXN3, AUH, AURKA, AVPI1, AZGP1, B3GALNT1, B4GALNT3, B4GALT5, B4GALT7, BACC1, BACE2, BACH1, BAD, BAG1, BAIAP3, BAK1, BAMBI, BAX, BBC3, BCAP29, BCL2L1, BCL6, BCOR, BCS1L, BHLHE40, BID, BIN1, BIRC3, BLVRA, BLVRB, BMAL2, BMI1, BMPR2, BNIP2, BNIP3, BOLA3, BORCS6, BPGM, BRCA1, BRD10, BRD8, BTG1, BTN3A1, BUB1, BUB1B, BUD23, C19orf12, C1orf198, C2, C5, CA2, CA9, CACYBP, CADM1, CALD1, CALM2, CALR, CALU, CAMK2G, CAND2, CANT1, CAP1, CAPG, CAPN1, CAPS2, CAPZB, CARD10, CARD8, CASP10, CASP9, CAST, CBFB, CBLB, CBR3, CBX3, CCDC126, CCDC14, CCDC15, CCDC86, CCN2, CCNA2, CCNB1, CCND3, CCNE2, CCNH, CCNT1, CCNYL1, CCP110, CCT2, CCT5, CD200, CD47, CDC14B, CDC16, CDC25A, CDC25B, CDC27, CDC42BPA, CDC42BPB, CDC42EP5, CDC50A, CDC6, CDCA5, CDH1, CDH19, CDIPT, CDK1, CDK13, CDK2, CDK6, CDKN1B, CDKN1C, CDON, CDS1, CELF2, CELSR3, CENPF, CENPK, CEP290, CEP55, CFL2, CHAF1B, CHD3, CHD6, CHEK1, CHKA, CHMP4B, CHORDC1, CHPT1, CHST15, CHST3, CIAO1, CKAP5, CLCN5, CLDN7, CLMN, CLN6, CLNS1A, CMBL, CMPK1, CMTM3, CNBP, CNIH1, CNN2, CNOT1, CNOT9, COA4, COL15A1, COL24A1, COL3A1, COL8A2, COMMD3, COPB1, CORO1C, CORO7, COX10, COX11, COX15, COX17, COX5A, COX6B1, COXFA4L2, CPEB1, CPEB2, CPED1, CPOX, CRABP1, CRBN, CREBL2, CRK, CRYAB, CSE1L, CSTF3, CTBP2, CTDSP2, CTNNA3, CTNND1, CTPS2, CTSC, CTSD, CWF19L1, CYB561, CYB5D2, CYBB, CYCS, CYP1B1, CYP2J2, CYTH2, DACH1, DAG1, DAXX, DBF4, DCBLD2, DCUN1D3, DCXR, DDI2, DDIT3, DDIT4, DDR2, DEK, DEPDC1, DEPDC5, DEPTOR, DESI1, DET1, DGAT1, DGAT2, DGKD, DHDDS, DHFR, DHODH, DHRS7, DIP2A, DKC1, DLG1, DLGAP5, DNAAF10, DNAJA3, DNAJB1, DNAJB2, DNAJB9, DNER, DNM1, DOCK9, DPYSL3, DRAM1, DRC9, DST, DTNBP1, DUSP11, DUSP7, DUSP9, DUT, DYNC2LI1, DYRK2, DYRK4, E2F3, E2F5, E2F8, ECE2, ECH1, EDA, EDEM1, EEA1, EEF1A1, EEF1AKMT1, EEF1D, EFHC1, EFNA1, EFR3A, EGR1, EHF, EI24, EIF1AX, EIF2A, EIF2B1, EIF4A3, EIF4G1, ELF1, ELF2, ELL, ELMO1, ELMOD3, ELOC, ELOVL6, EML3, EMP3, ENC1, ENO2, ENPP4, ENSA, EP300, EPHB2, EPM2A, EPRS1, ERCC6L, ERF, ERICH1, ERRFI1, ETS2, ETV1, ETV6, EVA1B, EVI2A, EVPL, EXOSC1, EXOSC2, EXOSC3, EXT2, EXTL3, EYA1, EZH2, EZR, F5, F8, FAAP100, FABP7, FADS1, FADS2, FAH, FAHD2A, FAM107B, FAM178B, FAM20B, FAM3A, FAM76B, FANCC, FBN1, FBXL5, FBXO5, FECH, FEN1, FES, FGD1, FGD6, FGF11, FGFR1, FGL2, FH, FHL1, FHL3, FIRRM, FLNA, FLNB, FLOT1, FN1, FNTB, FOS, FOXC1, FOXF1, FOXJ3, FOXO3, FOXP4, FPGS, FRMD4A, FTSJ3, FUCA1, FUT4, FXN, FXR1, FYB1, FYN, FZD1, G6PD, GAB2, GABBR1, GADD45G, GALK1, GALNT2, GAS2L3, GAS6, GATM, GCA, GCAT, GCSH, GDI2, GFOD1, GGH, GID8, GJA1, GLG1, GNA11, GNAI3, GNAL, GNAS, GNAZ, GNB4, GOPC, GPHRA, GPR19, GPSM3, GPX1, GRK4, GRN, GSE1, GSK3B, GSN, GSTA4, GTF2A1, GTF2F1, GTF2H4, GTPBP1, GYG1, H1-2, H2AC6, H2AZ2, H2BC13, H2BC15, H4C11, H4C12, H4C16, H4C3, HASPIN, HAUS2, HAUS3, HBD, HBG2, HCFC1, HCLS1, HDAC1, HDAC11, HDAC2, HDAC9, HEATR3, HEMK1, HERC5, HES6, HEXA, HEY1, HGSNAT, HIF1A, HIPK2, HIRA, HLA-E, HMGB2, HMGCR, HMGCS1, HNRNPA2B1, HNRNPC, HNRNPD, HNRNPH1, HNRNPL, HNRNPR, HPS4, HRAS, HSD17B1, HSP90AB1, HSP90B1, HSPA1B, HSPA6, HSPA8, HSPB1, HTRA2, HTT, HVCN1, HYCC1, ID1, ID2, ID4, IDE, IDI1, IDUA, IER2, IFI30, IFIT3, IFITM1, IFITM3, IFNGR1, IFT140, IGBP1, IGF2BP3, IGFBP2, IGFBP4, IK, IKBIP, IKBKB, IKBKE, IKZF2, IL10RB, IL27RA, IL4R, IL6ST, IMPA2, INPP5A, INSIG2, INTS2, INTS6, INTS9, ISG20, ISG20L2, ITGA2, ITGA5, ITGAV, ITGB1, ITGB3BP, ITM2B, ITPRID2, ITSN1, JAG1, JKAMP, JUNB, KBTBD8, KCNB2, KCNE4, KCNJ14, KDELR2, KDELR3, KDSR, KEL, KHSRP, KIAA0513, KIF22, KIF2C, KIF3C, KIF5A, KIFC1, KLC2, KLF10, KLF11, KLF4, KLHL5, KLHL8, KLK6, KPNA2, KPNB1, KPTN, KRT10, KRT18, KRTCAP2, LAMA1, LAMA4, LAMB1, LAMB2, LAMC3, LAPTM5, LARP4B, LARP6, LAS1L, LAT, LATS1, LBH, LDAF1, LEF1, LEPR, LGALS8, LGMN, LHX2, LIMA1, LIMK1, LLGL1, LMCD1, LOXL2, LPAR2, LPCAT2, LRCH4, LRP1, LRP4, LRRC8C, LSM3, LSR, LTB4R2, LTK, LYN, MALT1, MAML3, MAN1C1, MAP2, MAP2K2, MAP2K4, MAP2K6, MAP2K7, MAP3K14, MAP4K4, MAPK1, MAPK10, MAPK3, MAPK8, MAPKAPK3, MAPRE1, MAPT, MARCKSL1, MAZ, MBD4, MBD5, MCCC2, MCIDAS, MCL1, MCM2, MCM3, MCM6, MCM7, MCUB, MDFI, MDH1, MED1, MED24, MED29, MEF2D, MET, MFN2, MGAT1, MGLL, MICAL2, MICALL1, MIF, MIS12, MLEC, MMP15, MMP16, MMP17, MNT, MOB4, MOGS, MON2, MPP1, MPV17, MRPL58, MRPL9, MRPS15, MRPS16, MRPS22, MRPS31, MSH2, MSN, MSRB2, MSRB3, MSX1, MT1A, MTHFR, MTPAP, MTTP, MTURN, MTX1, MTX2, MUL1, MXD4, MYB, MYBL1, MYD88, MYH10, MYH9, MYNN, MYO10, MYO1C, MYO5B, MYO6, MYRF, N4BP2L2, NABP1, NACC2, NAT1, NAXD, NBL1, NBN, NCAM1, NCAM2, NCAPH, NCOA3, NCOR1, NCOR2, NDE1, NDN, NDRG2, NDUFA10, NDUFA13, NDUFA2, NDUFA7, NDUFAB1, NDUFB6, NDUFB7, NDUFS1, NDUFS6, NDUFV1, NEGR1, NEK2, NELL2, NEU1, NEU3, NF1, NFIA, NFKB2, NFKBIA, NFKBIB, NFX1, NHERF1, NID2, NIM1K, NIPSNAP2, NISCH, NKAPD1, NME4, NOAZFP, NOD1, NOMO3, NOP10, NOP56, NOPCHAP1, NOTCH1, NOTCH4, NPC1, NPM1, NR1H3, NR2F1, NR2F2, NRAS, NRIP3, NRP1, NSD2, NSF, NSMCE2, NT5DC2, NT5E, NUAK1, NUCB2, NUCLEOLIN, NUDT1, NUDT4, NUP107, NUP133, NUP155, NUP62, NUP88, NUP93, NUPR1, NXN, NXT2, OAS1, OAZ1, OAZ2, OBI1, OBSCN, OPCML, OPN3, ORC1, ORC5, OSBPL6, OSGEPL1, OTULIN, OXA1L, P2RX6, P2RY1, PA2G4, PABPC1, PADI2, PAFAH1B1, PAFAH2, PAICS, PAIP2, PAK5, PALLD, PALS1, PAN2, PANK2, PARD6G, PARG, PARK7, PARP1, PARP3, PAWR, PBK, PBX1, PBX2, PBXIP1, PC, PCDH1, PCDH9, PCGF6, PCK2, PCMT1, PCNA, PCSK6, PCYT2, PDE7B, PDGFA, PDIA5, PDK3, PDLIM1, PDLIM5, PDPK1, PDZD8, PELI1, PER1, PERP, PEX1, PEX12, PFDN5, PFKFB2, PFKFB4, PGAM1, PGAP2, PGGHG, PGLS, PGM3, PGRMC2, PHB1, PHF2, PHF3, PHLDA1, PHLDA2, PI4KA, PIAS3, PICK1, PIGS, PIK3CA, PIK3CB, PIK3CD, PIK3IP1, PIK3R1, PIK3R3, PIM1, PIR, PKM, PKMYT1, PLA2G4B, PLA2G6, PLD2, PLEKHA2, PLIN2, PLK2, PLOD2, PLPP1, PLS1, PMF1, PML, PMM1, PMP22, PMVK, PNP, POGLUT1, POLD1, POLE2, POLR1D, POLR2A, POLR2E, POLR2K, POLR2M, POM121, POU4F1, PPA1, PPID, PPIG, PPM1A, PPM1K, PPM1M, PPM1N, PPP1R15A, PPP1R3B, PPP2CA, PPP2R5C, PPP3CC, PPT1, PPTC7, PRDX1, PRDX3, PRDX4, PRDX6, PRIM1, PRKAG1, PRKAR1B, PRKAR2B, PRKCA, PRKCD, PRKCE, PRKD1, PRMT5, PROCR, PRPF31, PRR13, PRSS23, PRUNE2, PSEN1, PSMA2, PSMA3, PSMB1, PSMB8, PSMC2, PSMC3, PSMC4, PSMC5, PSMC6, PSMD2, PSMD3, PSMD5, PSMD7, PSME4, PSMF1, PSPH, PTGR1, PTN, PTPN1, PTPN2, PTPRD, PTPRE, PTPRF, PTPRJ, PURA, PXDN, PYCARD, PYGL, PYGM, RAB13, RAB14, RAB1A, RAB22A, RAB26, RAB27A, RAB2A, RAB2B, RAB31, RAB5A, RAB5C, RAB6A, RAB9A, RABL2B, RAC1, RACGAP1, RACK1, RAD1, RAD51B, RAD51C, RAD54B, RALGPS1, RAMP2, RAP1A, RAP1GAP, RAPGEF1, RASA1, RASD1, RBBP4, RBL1, RBM39, RBM4, RCAN1, RCN2, RECQL, RETSAT, RFC2, RFC3, RFC4, RHBDL3, RHOA, RHOB, RHOT2, RICTOR, RILPL1, RIN2, RIPK2, RMND5A, RNASE1, RND1, RNF11, RNF111, RNF121, RNF125, RNF139, RNF145, RNF181, RNF213, RNF31, RO60, ROM1, RPA1, RPA3, RPGR, RPL10A, RPL13, RPL13A, RPL15, RPL23A, RPL29, RPL36A, RPL37, RPL37A, RPL38, RPL7, RPL9, RPLP0, RPLP2, RPN1, RPS10, RPS11, RPS21, RPS27A, RPS27L, RPS6KA5, RPS9, RREB1, RRM1, RTF2, RTN4R, RTP4, RUNX2, S100A13, SACK1G, SAMHD1, SAP30, SAP30BP, SART1, SBK1, SC5D, SCAF11, SCMH1, SCN1B, SCP2, SCRG1, SDF2, SDHD, SEC13, SEC22B, SEC62, SEL1L3, SELENOM, SELENOS, SEMA3A, SEMA3B, SEMA3C, SEMA4D, SEMA5B, SEMA6A, SENP2, SEPHS2, SERINC1, SERINC5, SESTD1, SF3A1, SF3B3, SFRP1, SFXN1, SGSH, SH2B3, SH3GL3, SH3TC2, SHC1, SHROOM3, SIK2, SIK3, SIN3A, SIX4, SLC12A4, SLC16A1, SLC16A3, SLC16A6, SLC1A4, SLC20A1, SLC25A1, SLC25A10, SLC25A13, SLC26A2, SLC26A4, SLC27A1, SLC27A3, SLC2A1, SLC30A5, SLC35B2, SLC35B4, SLC35E3, SLC38A3, SLC39A1, SLC6A6, SLC7A11, SLC7A2, SLC9D1, SLIT2, SMAD3, SMC1A, SMC2, SMG7, SMPD1, SMPD2, SNAP25, SNAPC3, SNAPC4, SNN, SNRPA1, SNRPC, SNRPG, SNTB2, SNX24, SOCS2, SOD2, SON, SORBS3, SOS2, SOX21, SOX7, SP100, SP110, SPACA6, SPAG4, SPATA7, SPG21, SPHK1, SPOPL, SRM, SRPK1, SRPX, SRSF1, SRSF11, SRSF12, SRSF6, SSH1, SSR1, SSR3, ST3GAL1, ST3GAL6, ST6GALNAC4, ST8SIA5, STAM2, STARD5, STAT3, STAT6, STING1, STIP1, STK10, STK11, STK32B, STMN1, STOM, STX6, STXBP2, STXBP3, SUN2, SYTL4, TACO1, TAF1, TAF12, TAF15, TAF1L, TAF4, TAF6, TAF6L, TAF7, TAGLN, TAP2, TATDN2, TAX1BP3, TBC1D1, TBC1D8B, TBL3, TCERG1, TCF12, TCF7L1, TCF7L2, TDG, TEAD4, TECR, TENT4A, TENT5A, TERF2IP, TFB2M, TFCP2, TFDP2, TFIP11, TFRC, TGFA, TGFBR1, TGIF2, THBS1, THOC5, TIGD2, TIMM17A, TIMP2, TIMP3, TINF2, TIPARP, TKT, TKTL1, TLE1, TLE5, TLK1, TM9SF2, TMED4, TMEFF2, TMEM106B, TMEM108, TMEM131L, TMEM38B, TMEM43, TMEM45A, TMEM71, TMEM97, TMPO, TMT1A, TMT1B, TNC, TNFAIP1, TNFAIP8, TNFRSF1A, TNIP1, TNK2, TNNI3, TNPO2, TNRC6A, TONSL, TOP2A, TOR1B, TP53, TPD52, TPD52L1, TPI1, TPM4, TPMT, TPST1, TRAF2, TRAF6, TRAK2, TRIB2, TRIB3, TRIM2, TRIM28, TRIM36, TRIM37, TRIO, TRIP13, TRIT1, TRMT5, TRPM3, TRPS1, TSC22D3, TSN, TSPAN12, TSPAN31, TSPAN5, TST, TTC39C, TTF1, TTL, TUBA1A, TUBA4A, TUBA8, TUBB6, TUBG1, TUFT1, TXNRD1, TYMS, TYR, TYRO3, U2SURP, UBA3, UBA52, UBAP2, UBE2A, UBE2D1, UBE2E1, UBE2G1, UBE2J1, UBE2K, UBE2T, UBE2V1, UBE2V2, UBN1, UBTF, UCHL3, UFD1, UGGT1, UHMK1, UNC119B, UNG, UPF1, UPP1, UQCR10, USP39, USP9X, VAMP2, VAMP8, VCL, VEGFA, VGLL4, VOPP1, VRK1, VWA5A, WASF1, WASL, WBP1L, WDR73, WEE1, WNK3, WNT3, WSB1, XK, XPA, XPO1, XPO7, YOD1, YPEL5, ZBTB21, ZBTB40, ZC3H12C, ZC3H13, ZCCHC8, ZDHHC24, ZDHHC9, ZEB1, ZFP36L2, ZFP64, ZFP90, ZFPL1, ZFYVE16, ZKSCAN1, ZMYM2, ZNF138, ZNF148, ZNF219, ZNF22, ZNF221, ZNF263, ZNF302, ZNF324, ZNF367, ZNF404, ZNF445, ZNF468, ZNF532, ZNF555, ZNF564, ZNF595, ZNF615, ZNF644, ZNF671, ZNF711, ZNHIT1, ZNRD2, ZSCAN18

Column: NIHMS882515-supplement-Supp_Table_4.xlsx-GSEA_Genesets_Analyzed-NIPSNAP1
Caption: to annotate differentially enriched biological pathways (Fig. 2b, c, Extended Data Fig. 4, and **Supplementary Table 4a–f**)
Genes (1356): AASS, ABCB6, ABCB7, ABCB9, ABCD1, ABCD4, ABCF1, ABL1, ABR, ABRACL, ACAA1, ACAA2, ACACA, ACADM, ACADVL, ACIN1, ACLY, ACP1, ACTG1, ACTN1, ADAM19, ADCY8, ADGRV1, ADRB2, AFF1, AGFG2, AGPAT2, AGRN, AHR, AHSA1, AIMP1, AK2, AK4, AK7, AKAP12, AKR1B1, AKT1S1, AKT2, AKTIP, ALDH2, ALDH7A1, ALDOC, ALX3, AMPD3, ANAPC11, ANAPC16, ANGPTL2, ANGPTL4, ANK3, ANKH, ANKMY1, ANKRD27, ANKRD33B, ANKRD40, ANKZF1, ANP32A, AP1S1, AP2M1, APBA2, APC, APEH, APEX1, APOD, APP, ARAF, ARFGEF1, ARFIP1, ARFRP1, ARHGDIA, ARHGEF1, ARHGEF10, ARHGEF17, ARHGEF2, ARL6IP4, ARLN, ARRB2, ARSJ, ASAH1, ASB2, ASIC1, ASRGL1, ASS1, ATF1, ATF3, ATF4, ATF6, ATF7IP, ATG4D, ATL2, ATOX1, ATP1B3, ATP2C1, ATP5F1C, ATP5F1E, ATP5PF, ATP6V0B, ATP6V1C1, ATP6V1C2, ATP6V1H, ATR, ATRIP, ATXN1L, AUH, AURKB, AUTS2, AXIN1, B2M, B4GALT4, BACH1, BAD, BAG3, BAG5, BAIAP2, BAIAP3, BAX, BBC3, BBS10, BCAP31, BCKDK, BCL11A, BCL2, BCL2L2, BCL6, BICD1, BIRC3, BLTP3A, BMAL2, BMP6, BNIP2, BNIP3L, BOP1, BRAF, BRCA1, BRCA2, BRD2, BSG, BTD, BTG1, BTG3, BUB1B, BUB3, BUD31, BZW2, C16orf46, C1QBP, C1QTNF3, C2, C3orf52, C8orf33, CA12, CACNB3, CACNB4, CAD, CALD1, CALM2, CANX, CASP7, CASP8, CASP8AP2, CASP9, CAV2, CBX5, CC2D1A, CCDC88A, CCNB1, CCNB1IP1, CCNB2, CCNC, CCNE2, CCNH, CCNT2, CCT3, CD302, CD81, CD9, CDC25A, CDC27, CDC37L1, CDC42, CDC42BPB, CDC42EP3, CDC42EP5, CDC45, CDC6, CDCA2, CDCA7, CDH1, CDH19, CDH24, CDH3, CDIPT, CDK1, CDK17, CDK18, CDK19, CDK5R1, CDK6, CDK9, CDKN1C, CDKN2A, CDKN2C, CDS2, CDT1, CEBPB, CENPF, CENPH, CENPK, CENPQ, CENPU, CEP135, CEP41, CEP63, CEP97, CERS6, CERT1, CFLAR, CHAF1A, CHEK1, CHMP1A, CHN2, CHST15, CIART, CIB2, CIBAR1, CISD1, CITED1, CKB, CKS2, CLASP2, CLIC1, CLIC4, CLN6, CMTR1, CNN2, CNNM4, CNOT2, CNOT3, CNTNAP1, COA1, COA4, COL2A1, COL4A5, COL6A2, COMMD1, COPB1, COPB2, COX5B, COX7B, CPE, CPEB1, CPT2, CRABP2, CRACR2B, CRAT, CRISPLD1, CRYAB, CRYM, CSF1, CSNK1G3, CSNK2A2, CSNK2B, CSRP1, CSTF2, CSTF3, CSTPP1, CTDP1, CTDSPL, CTNNB1, CTSC, CTSH, CUL5, CUX1, CXCR4, CYB5R1, CYCS, CYLD, CYP27A1, DAB2, DAD1, DAXX, DCAF7, DCT, DCTPP1, DDIT3, DDR2, DDX6, DEPDC1, DERA, DERL1, DERL3, DFFB, DGKE, DGKH, DHCR24, DHRS1, DHX8, DIAPH2, DKK3, DLAT, DLG5, DLGAP5, DNA2, DNAJA2, DNAJB2, DNAJC22, DNM3, DNPEP, DOCK4, DOK1, DSC2, DSE, DTX2, DUSP1, DUSP3, DUSP5, DUSP6, DUSP9, DYNLT1, DYRK1A, E2F1, E2F4, EBNA1BP2, EBP, ECHDC1, ECI1, ECPAS, EDF1, EDNRB, EFCAB11, EFCAB13, EFNA3, EFNB2, EGR2, EIF2B1, EIF2D, EIF2S1, EIF3E, EIF3F, EIF4A1, EIF5A, EIF5B, ELF1, ELMO1, ELOC, ELOVL1, ELOVL6, EMC1, EMC6, ENO3, ENPP4, ENTR1, EPHA3, EPHB2, EPRS1, ERBB2, ERBB3, ERCC1, ERCC6, ERO1B, ESPN, ETV4, EVI5, EXOSC1, EXOSC4, EZH2, F3, FABP5, FAM110B, FAM149A, FAM169A, FAM89B, FBXL7, FBXO3, FBXO38, FBXO5, FBXW11, FBXW8, FEM1A, FEN1, FERMT1, FERMT2, FGD6, FGF11, FGF12, FGF13, FGF2, FGFR2, FGFR3, FH, FHOD1, FIGNL1, FJX1, FKBP1A, FKBP3, FKTN, FLNA, FLNB, FN1, FOS, FOSB, FOSL2, FOXK2, FOXO1, FOXO3, FRMD4B, FRRS1, FSCN1, FTL, FXN, FXYD3, FYN, FZD4, GAB1, GABARAPL1, GADD45A, GADD45B, GADD45G, GALK1, GALNT1, GALNT7, GAS1, GAS2, GAS2L3, GATM, GBE1, GBP1, GCDH, GCHFR, GDE1, GEM, GEMIN5, GFUS, GINS1, GINS2, GJA1, GK, GLDC, GLMN, GLUL, GMFB, GMNN, GMPR, GMPS, GNA12, GNAQ, GNAS, GNAZ, GNG11, GNG12, GNPAT, GNPDA1, GOLGA5, GOLGB1, GOLT1B, GON7, GOT2, GPC1, GPC3, GPR137B, GPS1, GPX8, GRB2, GRHPR, GSN, GSPT1, GSR, GSTM1, GSTO1, GTF2H4, GTF2IRD1, GTF3C3, GTPBP4, GTSE1, GUCY1B1, GULP1, H1-10, H1-2, H1-4, H2AZ1, H2AZ2, H2BC15, H3C4, H4C11, H4C3, H4C5, HACE1, HAUS2, HBD, HCLS1, HDAC3, HDAC4, HDAC6, HDAC8, HIRA, HIVEP3, HLA-A, HLA-B, HLA-DRA, HLA-F, HMGN1, HMGN3, HMGXB4, HNRNPA1, HNRNPC, HNRNPD, HNRNPF, HNRNPH1, HNRNPH2, HOXD13, HPRT1, HRAS, HS6ST1, HSBP1, HSD3B7, HSP90B1, HSPA1A, HSPA4, HSPA5, HSPA8, HSPB1, ICAM1, ID2, IDE, IDH1, IDH2, IDS, IFI16, IFI30, IFI35, IFITM1, IFITM2, IFITM3, IGFBP5, IKBIP, IKBKG, IKZF5, IL10RB, IL12A, IL1RAP, IL1RAPL1, IL4R, IL6R, IL7R, ILDR2, ILF2, ILF3, IMPA1, IMPA2, INAVA, INSIG1, INSR, IPO5, IRF1, IRF2BP2, IRX3, ISG15, ISG20, ITGA7, ITGAE, ITPKA, ITPR2, ITPR3, IVNS1ABP, JADE1, JAG2, JMY, JRKL, KALRN, KAT2A, KDELR2, KDM3A, KDM6B, KEAP1, KIAA0513, KIF11, KIF15, KIF20A, KIF20B, KIF2A, KIF2C, KIN, KLC1, KLC2, KLF10, KLF11, KLF4, KLF6, KLHL20, KLHL26, KLHL9, KMT2A, KNSTRN, KRCC1, LACTB2, LAMA2, LAMA4, LAMB2, LAMC1, LAMP2, LARGE1, LATS1, LCMT2, LDHA, LDLRAD4, LDLRAP1, LEF1, LEPR, LGALS3, LGALS3BP, LIF, LIMS1, LIN7A, LIN9, LINGO1, LMF1, LMF2, LMNA, LMO4, LONP2, LOXL3, LPIN1, LRATD2, LRIG1, LRP1, LRP2, LRRC8C, LSM3, LSM5, LYN, LYPLA1, LYPLA2, MAEA, MAF, MAGEA11, MAGEA12, MAGEA3, MAGI2, MAN1B1, MAN2B2, MAP2K1, MAP3K3, MAP3K7, MAPK1, MAPK10, MAPK12, MAPK14, MAPK3, MAPK8IP1, MAPK9, MAST2, MAST3, MAT1A, MAT2B, MBD4, MBNL1, MBTPS2, MCCC1, MCM10, MCM3, MCM4, MCM5, MCM6, MDH1B, ME3, MED1, MED15, MELK, MET, METAP1, MFGE8, MGAT2, MGRN1, MGST1, MIB1, MIDEAS, MKNK2, MLH3, MLLT10, MLLT11, MLLT3, MLYCD, MMD, MMP15, MMP17, MMP2, MNT, MOGS, MOV10, MPHOSPH10, MPHOSPH6, MPRIP, MRAP2, MRPL10, MRPL3, MRPL42, MRPL45, MRPS12, MRPS14, MRPS15, MRPS30, MSL3, MSN, MSTO1, MT1X, MT3, MTAP, MTDH, MTF2, MTHFD1, MTHFD2L, MTMR2, MTMR4, MTRR, MTX3, MXD4, MXI1, MYB, MYC, MYH10, MYL12B, MYO16, MYO5B, MYO6, MYO9B, MZF1, NAA50, NAMPT, NAP1L1, NAP1L2, NARF, NASP, NBN, NCAM1, NCBP1, NCK2, NCOA1, NCOR1, NCOR2, NCSTN, NDUFA12, NDUFA6, NDUFAF8, NDUFB2, NDUFS2, NECAP2, NEDD4, NEDD9, NEK3, NENF, NET1, NEU3, NF1, NFASC, NFATC2, NFE2L1, NFE2L2, NFIB, NFKB1, NFKB2, NFKBIA, NFKBIE, NHEJ1, NHERF2, NIBAN1, NIBAN2, NIFK, NIN, NIPA2, NIPBL, NKX2-3, NLE1, NMB, NME3, NMI, NNT, NOD1, NOP56, NOP58, NOTCH2, NOTCH3, NOTCH4, NPL, NPM2, NR2C1, NR2F1, NR2F2, NRIP1, NSD1, NT5C, NT5E, NUDT12, NUDT8, NUMA1, NUP107, NUP58, NUSAP1, NXT1, OAS1, OBSL1, OCRL, OGFR, OPN3, OTUD3, OXLD1, OXSR1, P4HA2, P4HB, PABPC1, PAFAH1B1, PAG1, PAIP1, PAK1, PAK2, PAK4, PAN2, PARP1, PARP10, PARP2, PARP3, PARP9, PAWR, PBX1, PC, PCBD1, PCCB, PCDH17, PCGF6, PCOLCE, PCYT1B, PCYT2, PDCD1LG2, PDCD4, PDE4B, PDE8A, PDK3, PDPK1, PDS5B, PDZD7, PDZRN3, PECR, PEPD, PER1, PEX16, PEX2, PFKL, PFKM, PFKP, PGM1, PHB1, PHGDH, PHKG2, PHLDA1, PHLPP1, PHYH, PI4KB, PIGH, PIGO, PIGU, PIK3C3, PIK3CA, PIK3CB, PIK3CD, PIK3R2, PIK3R3, PINK1, PIP4K2A, PKM, PLA2G3, PLA2G4A, PLA2G4B, PLAAT4, PLAT, PLCB4, PLCE1, PLEC, PLEKHG2, PLEKHO1, PLGRKT, PLK1, PLPP1, PLPP3, PLXNB1, PMEPA1, PML, PMP22, PMS1, PMVK, PNO1, PODXL, POGLUT3, POLD2, POLD3, POLH, POLR1D, POLR1H, POLR2B, POLR2F, POLR2I, POLR2J2, POLR2K, POLR3G, POP1, POP7, PPARD, PPFIA1, PPP1R16B, PPP1R2, PRAG1, PRCP, PRDX2, PRIM2, PRKACB, PRKAR2A, PRKAR2B, PRKCI, PRKD3, PROCR, PRRX1, PRSS23, PSMA3, PSMA4, PSMB2, PSMB9, PSMC3, PSMC4, PSMD1, PSMD14, PSMD4, PSMD6, PSMD7, PSMD8, PTDSS1, PTGDS, PTN, PTP4A3, PTPN1, PTPN11, PTPRM, PUS1, PXDN, PXMP2, PXN, QNG1, QSOX1, RAB10, RAB13, RAB15, RAB31, RAB3A, RAB3B, RAB7A, RAB9A, RACGAP1, RAD51, RAD51D, RAF1, RALBP1, RAMP2, RANBP3, RAP1B, RAP2A, RAP2B, RAPGEFL1, RASA1, RASA3, RASAL2, RASGRP1, RASSF3, RASSF4, RBL1, RBMS3, RBPJ, RBPMS, RCC2, RCN1, RECQL5, REEP5, RELA, REPIN1, RESF1, RETSAT, RFC3, RFC4, RHOA, RHOBTB1, RHOBTB3, RHOQ, RIDA, RIGI, RIOK3, RIOX2, RIT1, RNF138, RNF144B, RNF213, RNF24, RNF5, RNF7, ROBO2, RPAIN, RPAP1, RPGR, RPL10, RPL13A, RPL15, RPL17, RPL18A, RPL22, RPL23A, RPL24, RPL36A, RPL37A, RPL38, RPL41, RPN1, RPN2, RPS10, RPS2, RPS23, RPS26, RPS27A, RPS6KA1, RPS6KA4, RPSA, RRN3, RRP9, RSF1, RSRC1, RSRP1, RTN4R, RUBCN, RUNX1, RUVBL1, RUVBL2, RWDD1, RXRA, RXYLT1, RYK, S100A10, S100A11, S100A4, S100A6, S100B, SAFB2, SAMHD1, SAR1A, SASH1, SCAF11, SCAPER, SCD, SCRN1, SDHA, SDHD, SEC31A, SELENOS, SEMA3G, SEMA6D, SERINC1, SERPINF1, SERPINH1, SESN1, SET, SETMAR, SF3B2, SFI1, SGK1, SGSM3, SH3BP2, SH3KBP1, SHB, SHISA5, SIAH1, SIK3, SIRT2, SLC12A4, SLC16A3, SLC16A6, SLC1A1, SLC1A4, SLC1A5, SLC22A4, SLC24A1, SLC25A13, SLC25A15, SLC25A20, SLC25A26, SLC25A51, SLC29A1, SLC35B2, SLC38A7, SLC44A2, SLC7A1, SLC7A5, SLCO4A1, SLF1, SMAD2, SMAD7, SMAP2, SMARCA1, SMARCC1, SMC3, SMDT1, SMG1, SMPD4, SMS, SMTNL2, SMURF1, SNAP47, SNRK, SNRPB2, SNTB2, SNU13, SNW1, SNX2, SOD1, SOD2, SORD, SOS1, SPAG4, SPAG9, SPATA13, SPDL1, SPHK1, SPHK2, SPIN4, SPP1, SPRY1, SPRY2, SPTAN1, SPTBN1, SRC, SREBF2, SRF, SRPK1, SRPK2, SRRM2, SRSF12, SRSF3, SRSF7, SRSF9, SS18L2, SSH3, SSRP1, SSX2IP, ST3GAL1, ST3GAL2, ST7, STARD4, STAT1, STAT2, STK3, STK32B, STRADA, STRN4, SUCLG2, SUPT20H, SURF1, SVIP, SYNE2, SYNGR2, SYNJ1, TAB2, TAF5, TAF6, TAF9, TAGLN, TANC1, TAOK2, TAP1, TAPBP, TARBP2, TAS2R10, TBC1D1, TBC1D2, TBC1D4, TBCB, TBK1, TBKBP1, TCF7, TCIRG1, TEAD3, TEAD4, TERF1, TERT, TFCP2L1, TFDP2, TFE3, TFRC, TGFB2, TGFBR2, TGFBR3, TGIF1, TGS1, THAP12, THBS3, THBS4, THOP1, THY1, TIAL1, TICAM1, TIGAR, TIMM17B, TIMP1, TIPARP, TJP2, TLE1, TLN1, TLR2, TLR6, TMA16, TMED2, TMED3, TMED4, TMEM131, TMEM178A, TMEM183A, TMEM209, TMEM54, TMEM59, TMOD1, TMX4, TNFAIP8, TNFRSF10B, TNFRSF11A, TNFRSF1A, TNK2, TNPO3, TNS1, TOB1, TOMM34, TOMM40, TOP1, TOP2A, TP53, TPM2, TPR, TPX2, TRAF2, TRAM1, TRIAP1, TRIB3, TRIM2, TRIM22, TRIM38, TRIM5, TRIO, TRIP13, TRIP6, TRMT1, TRMT6, TSC1, TSC2, TSC22D2, TSPO, TTC38, TTC7B, TTC8, TTK, TUBA1A, TUBB, TUBB4A, TVP23B, TWF1, TXN, TXNIP, TXNRD2, TYK2, TYRO3, U2AF1, UBA52, UBB, UBE2E2, UBE2E3, UBE2G1, UBE2G2, UBE2Q1, UBE2QL1, UBE2R2, UBE2S, UBE4A, UBP1, UBQLN2, UBQLN4, UBXN1, UBXN4, UCHL1, UCK1, UGT8, UHMK1, UQCRB, USP11, USP13, USP15, USP18, USP34, USP46, UTP25, UXS1, VAMP1, VAX2, VCP, VCPIP1, VDAC1, VDR, VEGFA, VGLL2, VRK1, WASF3, WDR26, WDR37, WDR46, WLS, WWTR1, XK, XPO7, XPOT, XRCC6, YBX1, YEATS2, YIPF6, YKT6, YPEL3, YPEL5, YTHDC1, YWHAB, YWHAG, YY1, ZBTB17, ZBTB47, ZBTB7A, ZBTB8A, ZCCHC10, ZDHHC21, ZFP36, ZFP91, ZGRF1, ZMIZ1, ZMIZ2, ZNF136, ZNF143, ZNF148, ZNF185, ZNF195, ZNF212, ZNF217, ZNF281, ZNF384, ZNF433, ZNF516, ZNF532, ZNF629, ZNF704, ZNRD2, ZSWIM6, ZW10, ZYX
